Paper: PMC10300551
Source: Rummagene, which extracts columns of genes from supplementary tables. Genes are given as human symbols even where the study used another organism, and not in the table's order.

Column: mmc2.xlsx-Table_S2-rbp
Caption: the other methods was greater for mRNA-binding RBPs than non-coding RNA-binding RBPs (Figure 2A, **Table S2**)  Table S2: Total enriched window counts and binding preference annotations for all ENCODE eCLIPs, related to Figure 2At-SNE coordinates with hierarchical clustering of both transcriptomic and repetitive element-binding preference
Genes (148): LARP7 RBM22 IGF2BP1 LIN28B KHSRP SSB ZRANB2 XPO5 AKAP8L FXR2 YWHAG DDX24 GRWD1 DDX21 NOL12 EIF3D NOLC1 WDR3 KHDRBS1 MATR3 CSTF2T METAP2 SRSF7 GNL3 CPEB4 DKC1 UTP3 ZNF800 NONO UCHL5 RBM15 HNRNPA1 SLBP EXOSC5 SERBP1 EIF3G PHF6 DDX51 SMNDC1 PCBP2 TIAL1 RPS3 MTPAP SFPQ BUD13 FTO DHX30 WRN XRCC6 GEMIN5 ZNF622 PPIL4 PABPN1 AKAP1 RBFOX2 CDC40 EIF4G2 UPF1 LARP4 AATF SND1 HNRNPL NCBP2 DDX6 HNRNPU IGF2BP3 SRSF1 U2AF1 QKI DDX42 TAF15 SF3A3 NSUN2 SUGP2 PABPC4 LSM11 HNRNPK PCBP1 PRPF8 DGCR8 FASTKD2 HLTF AQR HNRNPUL1 SF3B4 XRN2 FUBP3 FKBP4 SLTM ZC3H11A G3BP1 FASTKD4 CPSF6 FAM120A GRSF1 BCLAF1 PUS1 NIPBL DDX55 TRA2A NKRF PTBP1 PUM1 EFTUD2 ZC3H8 IGF2BP2 NPM1 SDAD1 PPIG U2AF2 WDR43 EIF3H GTF2F1 HNRNPC SUB1 GPKOW DDX3X RBM5 BCCIP ILF3 POLR2G NIP7 PRPF4 CSTF2 DDX52 SRSF9 RO60 ABCF1 PUM2 YBX3 SAFB2 SBDS SAFB FUS SUPV3L1 TIA1 FXR1 AGGF1 DDX59 TARDBP DROSHA FMR1 EWSR1 AARS1 HNRNPM SF3B1 UTP18 RPS11

Column: mmc8.pdf-28-rbp; mmc1.pdf-6-rbp
Caption: Document S2. Article plus supplemental information
Genes (5): PUM2 RO60 FASTKD2 TARDBP PRPF8

Column: mmc6.xlsx-Table_S8-rbp
Caption: tallied the number of enriched windows per term aggregating across the transcriptome (Figure 6D; **Table S8**)  Table S8: Top translation factor Gene Ontology term associations. The most significant binomial test results for binding sites within genes annotated by Gene Ontology terms, related to Figure 6D
Genes (9): RPL35A RPS19 EIF3J RPL29 EIF2D EIF2B5 RPS3A RPS14 EIF2S2

Column: mmc7.xlsx-Table_S9-clip
Caption: that exhibited constrained binding by a translation factor under a 10% FDR (Figure 7C; **Table S9**)  Table S9: Constrained translation factor occupied transcriptomic targets, related to Figure 7CResults of permutation testing for linear regression test of constrained translation factor binding at the gene level
Genes (8): RPL35A EIF3J EIF2S2 RPL29 EIF2B5 RPS3A EIF2D RPS19

Column: mmc7.xlsx-Table_S9-gene_name
Genes (47): MAD1L1 SEC22B H2AC13 LAMP1 MKRN2 PARP1 PDCD6 TOP1 RPL5 RNGTT BRD4 NDUFA11 PDIA4 RAB1B RAB6A TRIM52 NEDD8 MAN1B1 ACTR3 SERBP1 MTX2 CCDC77 EIF3A DIAPH1 U2AF2 DNAJC21 MRPS16 HNRNPU H2BC7 SLIRP STRAP GRSF1 DARS1 TMEM14B TRIM27 NSD2 PCTP PFN1 HMGN2 FAF1 CSNK2A1 NDUFA1 RPL4 BZW2 DR1 NOP58 ZNF207

Column: mmc3.xlsx-Table_S5-gene_name
Caption: all (216 out of 219) eCLIP datasets exhibited enrichment of repetitive elements (Figure 4A; **Table S5**)  Table S5: Repetitive element specificity clustering. Order of hierarchically clustered repetitive element specificity, related to Figure 4A
Genes (145): HNRNPM KHDRBS1 GPKOW GTF2F1 ILF3 SUGP2 HNRNPL IGF2BP1 NOLC1 RBM5 AGGF1 TIAL1 GRWD1 PABPN1 XPO5 EWSR1 DDX52 BCLAF1 LIN28B PHF6 PCBP2 CSTF2 YBX3 WDR3 IGF2BP3 UTP18 ZNF800 CPSF6 SSB UCHL5 CDC40 IGF2BP2 YWHAG FMR1 TAF15 FUS NONO FTO GEMIN5 EIF3H FAM120A SBDS DDX6 LARP7 EFTUD2 METAP2 RPS11 SRSF9 NIPBL LARP4 HLTF ABCF1 QKI TIA1 KHSRP LSM11 PCBP1 TARDBP G3BP1 PUS1 ZC3H8 NCBP2 BCCIP EXOSC5 SF3B4 EIF3D DHX30 FXR2 FXR1 NOL12 PTBP1 NIP7 FASTKD4 WRN DDX21 RBM22 SAFB NKRF PABPC4 DDX51 U2AF1 XRN2 CSTF2T HNRNPK DDX42 RO60 PUM2 ZC3H11A PUM1 AATF SUB1 HNRNPUL1 NPM1 RBFOX2 DDX24 HNRNPA1 RPS3 BUD13 MATR3 UPF1 SDAD1 PRPF4 ZRANB2 GNL3 FASTKD2 SRSF1 RBM15 EIF4G2 AKAP1 XRCC6 FUBP3 SLTM MTPAP HNRNPU TRA2A SUPV3L1 DGCR8 SMNDC1 SF3B1 EIF3G SND1 PPIG AQR SRSF7 SFPQ AARS1 SF3A3 PPIL4 HNRNPC SAFB2 GRSF1 ZNF622 SLBP DDX3X AKAP8L DDX59 NSUN2 WDR43 DROSHA CPEB4 DDX55 DKC1 U2AF2 SERBP1 PRPF8
